Paper: PMC11076692
Gene lists read by software from the paper's tables and supplementary files (Rummagene). Names were converted to human gene symbols, whatever the organism studied; row order is not kept.

Column: fendo-15-1385901.nxml-Table_1-Gene
Genes (13): DMRT1, FGF9, FOXL2, NR0B1, NR2F2, NR5A1, RSPO1, SOX10, SOX3, SOX9, SRY, WNT4, WT1

Column: fendo-15-1385901.nxml-Table_1-Protein_action
Genes (12): DMRT1, FGF9, FOXL2, NR0B1, RSPO1, SF1, SOX10, SOX3, SOX9, SRY, WNT4, WT1
